Gene lists read by software from the paper's tables and supplementary files (Rummagene). Names were converted to human gene symbols, whatever the organism studied; row order is not kept.

Genes (34): AIM2, ANKRD22, APOBEC3G, ARID5B, ASAP2, CBX6, CCL7, CCL8, ENPP2, F3, FGL2, FST, GBP1, GBP2, GIMAP4, GIMAP5, GIMAP6, GIMAP7, GIMAP8, IDO1, IFI44L, ISG15, KCNJ2, MX2, NEMP1, P2RY14, RNF213, SCIMP, ST3GAL5, STAMBPL1, STAT1, TNFSF10, UGDH, VAMP5
Column: fimmu-08-00092.nxml--Gene
Caption: CD206 induction by IL-4 was also inhibited, albeit by only 30% (both p < 0.0**5**)  Genes significantly upregulated by IFN-γ or interleukin-4 (IL-4) and most downregulated by GSKJ-4CD209C20orf123RGS16PALLDSUCNR1C17orf87PIK3CDIL21RMID1IP1OTUD6BDAAM1PLEKHF2HOPXMETTL7APIK3R6LOC729222PLA2G4APPFIBP1CISHC14orf149IL1RAPLOC100129269EFNA1PHOSPHO1TMEM39BPBX2EXOSC4LOC650919

Genes (7): ESCO2, KAT2A, NCOA1, NSD2, SETD6, SMYD3, SUV39H1
Column: fimmu-08-00092.nxml--Unnamed_0

Genes (25): CD209, CISH, DAAM1, EFNA1, EXOSC4, HOPX, IL1RAP, IL21R, L3HYPDH, MID1IP1, OCSTAMP, OTUD6B, PALLD, PBX2, PHOSPHO1, PIK3CD, PIK3R6, PLA2G4A, PLEKHF2, PPFIBP1, RGS16, SCIMP, SUCNR1, TMEM39B, TMT1A
Column: fimmu-08-00092.nxml--Gene_1

Paper: PMC5296311
